Paper: PMC11703038
Source: Rummagene, which extracts columns of genes from supplementary tables. Genes are given as human symbols even where the study used another organism, and not in the table's order.

Column: IANN_A_2443568_SM6311.xlsx-Table_S5-Table_S5_DEG_M_vs_S; IANN_A_2443568_SM6311.xlsx-Table_S5-Unnamed_7
Genes (1942): A2M, AAK1, ABCA13, ABHD2, ABHD5, ABI3BP, ABL2, ABTB1, ACADVL, ACAP1, ACAP2, ACIN1, ACKR3, ACLY, ACSL1, ACSL3, ACTG1, ACTN1, ACTN4, ACTR1A, ACTR2, ACTR3, ACVR1, ADAM8, ADAMTS1, ADD3, ADGRE5, ADIRF, ADISSP, ADPRHL1, ADSS2, AGA, AGFG1, AGO4, AGT, AGTPBP1, AGTRAP, AHI1, AHNAK, AHSA1, AIF1, AIP, AK1, AK4, AK6, AKR1B1, AKT1, ALAS1, ALDH2, ALDH3B1, ALDOA, ALKBH5, ALKBH7, ALOX5AP, AMOTL1, AMOTL2, ANAPC11, ANK3, ANKH, ANKRD11, ANP32A, ANP32B, ANP32E, ANPEP, ANTXR2, ANXA1, ANXA11, ANXA2, ANXA3, ANXA5, ANXA6, AOC2, AP1M1, AP2M1, AP2S1, APAF1, APBB1IP, APEX1, APMAP, APOD, APP, APRT, AQP3, ARF4, ARFGAP3, ARFGEF1, ARG1, ARHGAP15, ARHGAP23, ARHGAP30, ARHGAP9, ARHGDIA, ARHGDIB, ARHGEF1, ARHGEF6, ARID1A, ARID3A, ARID5A, ARID5B, ARL1, ARL13B, ARL2, ARL3, ARL5B, ARL6IP4, ARLN, ARPC2, ARPC3, ARPC4, ARPC5, ARRB2, ARRDC2, ARRDC4, ASAH1, ASAP1, ASNS, ASS1, ATF7IP, ATG3, ATOSB, ATP11A, ATP11B, ATP1B1, ATP2A2, ATP2A3, ATP2B1, ATP5F1B, ATP5F1D, ATP5IF1, ATP5MC2, ATP5MC3, ATP5MF, ATP5MK, ATP5PD, ATP5PF, ATP6AP1, ATP6V0B, ATP6V0D1, ATP6V1F, ATP6V1G1, ATP8B4, ATRAID, ATXN2L, AUP1, AURKAIP1, AUTS2, AXL, AZU1, B2M, B4GALT5, BABAM2, BAG3, BAG6, BAMBI, BASP1, BAZ1A, BAZ2A, BAZ2B, BCAP31, BCAT1, BCL10, BCL2A1, BCL3, BEX3, BGN, BHLHE40, BIN2, BIRC2, BLOC1S1, BLOC1S2, BLTP1, BMP2, BMP6, BPI, BPNT2, BRD2, BRD4, BRI3, BSG, BST1, BTF3, BTG1, BTG2, C11orf96, C12orf57, C19orf53, C1R, C1S, C1orf162, C1orf21, C3AR1, C3orf52, C5AR1, C6orf62, CA5B, CADM1, CALM2, CALM3, CALR, CALU, CAMKK2, CAMP, CAMSAP2, CAMTA2, CANX, CAPG, CAPN1, CAPNS1, CAPS, CAPZA1, CAPZB, CARD16, CARD8, CAST, CAT, CAV1, CAV2, CAVIN1, CBL, CBX1, CCDC125, CCDC47, CCDC59, CCDC71L, CCDC80, CCDC88A, CCL3, CCL3L3, CCL4, CCN1, CCN2, CCN5, CCN6, CCND3, CCNDBP1, CCNG2, CCNL1, CCPG1, CCT7, CD109, CD14, CD151, CD163, CD164, CD177, CD24, CD37, CD4, CD44, CD48, CD53, CD55, CD59, CD63, CD68, CD74, CD81, CD82, CD9, CDA, CDADC1, CDC37, CDC42, CDC42SE2, CDH19, CDK2AP1, CDK2AP2, CDKN1B, CDKN1C, CDKN2B, CDKN2D, CDO1, CDON, CDR2, CEACAM1, CEACAM6, CEACAM8, CEBPA, CEBPD, CEBPG, CELF1, CELF2, CEP350, CERCAM, CERS2, CETN3, CFAP20, CFAP36, CFD, CFH, CFL1, CFLAR, CHAC1, CHCHD3, CHD3, CHD7, CHD9, CHI3L1, CHID1, CHLSN, CHMP1A, CHMP2A, CHMP5, CHPF, CIAO2B, CIB1, CILP, CILP2, CIRBP, CITED4, CLCF1, CLDND1, CLEC11A, CLEC12A, CLEC3A, CLEC4E, CLEC5A, CLIC4, CLK3, CLMP, CLSTN1, CMIP, CMPK1, CMTM6, CMTM7, CNMD, CNN2, CNN3, CNOT6L, CNPY3, CNTRL, COL11A1, COL11A2, COL14A1, COL15A1, COL17A1, COL1A1, COL1A2, COL2A1, COL5A2, COL6A2, COL9A2, COLGALT1, COMMD6, COMP, COMT, COPA, COPB2, COPE, COPS8, COPZ2, COQ10B, CORO1A, COTL1, COX4I1, COX5B, COX6B1, COX6C, COX7A2, COX8A, COXFA4L2, CP, CPE, CPNE1, CPNE2, CPNE3, CPT1A, CREB5, CREBBP, CREBRF, CRIM1, CRIP2, CRISP3, CRLF3, CRTAC1, CRTAP, CRY1, CRYAB, CS, CSF3R, CSGALNACT2, CSK, CSNK1D, CSNK2B, CSRNP1, CSRP1, CSRP2, CST3, CST7, CSTA, CTBP1, CTBS, CTDSP1, CTNNA1, CTNNAL1, CTNNB1, CTR9, CTSD, CTSG, CTSL, CTSS, CTSZ, CXCL3, CXCR4, CYBA, CYBB, CYBRD1, CYC1, CYCS, CYFIP2, CYP1B1, CYP4F3, CYRIB, CYTH1, DAD1, DAP, DAXX, DAZAP1, DAZAP2, DBI, DBNL, DCAF13, DCN, DCP2, DCTN3, DCXR, DDA1, DDAH2, DDB1, DDIT4, DDIT4L, DDR2, DDX17, DDX21, DDX39A, DDX39B, DDX5, DEDD2, DEFA3, DEFA4, DEGS1, DEK, DENND3, DGKA, DGKD, DGKI, DHRS7, DIAPH1, DIAPH2, DIO2, DIXDC1, DLC1, DNAJA1, DNAJB1, DNAJB4, DNAJC13, DNAJC21, DNAJC5, DNER, DNM2, DNMT1, DNTTIP2, DOCK11, DOCK2, DOCK8, DOK3, DPM1, DPM2, DPP7, DPYSL2, DRAP1, DSG2, DSP, DST, DSTN, DSTYK, DUSP1, DUSP14, DUSP2, DUSP4, DUSP5, DUSP6, DYNLL1, DYNLRB1, DYRK3, DYSF, EAF2, EBAG9, ECH1, ECHS1, ECRG4, EDEM3, EDF1, EEF1D, EEF2, EFEMP2, EFHD1, EFHD2, EGR1, EGR2, EGR3, EHD1, EIF1AX, EIF2S2, EIF2S3, EIF3B, EIF3G, EIF3J, EIF3K, EIF3L, EIF4A2, EIF4B, EIF4G1, EIF5, EIF5A, EIF5B, ELANE, ELK3, ELOB, ELOC, ELOF1, EMB, EMC1, EMC7, EMD, EMP1, EMP2, EMP3, ENAH, ENO2, ENPP1, ENPP4, ENTPD1, EP300, EPAS1, EPN1, EPRS1, EPS15, ERAP2, ERF, ERGIC1, ERGIC3, ERH, ERLEC1, ERLIN1, ERRFI1, ESF1, ETS1, ETV5, EVI2B, EWSR1, EXT2, F11R, F13A1, F3, FAF1, FAM107B, FAM111A, FAM162A, FAM174C, FAM180A, FAM20C, FAM43A, FAM50A, FAM53C, FAP, FAR2, FAT1, FAU, FBL, FBLN7, FBRS, FBXL3, FBXL5, FBXO30, FBXW2, FCER1G, FCGRT, FCN1, FDFT1, FERMT2, FGD4, FGF1, FGF2, FGFBP2, FGFR1, FGFRL1, FGR, FHL1, FHL2, FHL3, FIBP, FIS1, FKBP1A, FKBP5, FKBP8, FLI1, FLNA, FLOT1, FLOT2, FLT1, FMNL1, FMOD, FN1, FNBP1, FNDC1, FNDC3B, FNIP2, FOSB, FOXC1, FOXC2, FOXF1, FPR1, FRAT2, FRMD6, FSCN1, FTH1, FTL, FURIN, FUS, FXYD1, FXYD5, FXYD6, FYB1, FZD1, FZD7, FZD8, G3BP1, G6PD, GABARAPL2, GADD45A, GADD45B, GALNT1, GAPDH, GAS1, GAS6, GCA, GCLM, GEM, GFPT1, GFPT2, GIGYF1, GLIPR2, GLO1, GLRX, GLS, GLT8D2, GLUD1, GLUL, GMFG, GNAI2, GNAQ, GNB2, GNB4, GNG11, GNL3, GNPNAT1, GOLGA4, GOLGA7B, GOLIM4, GOSR1, GOT1, GPAA1, GPATCH2, GPBP1, GPC6, GPI, GPNMB, GPR108, GPR160, GPRC5A, GPSM3, GPX1, GPX3, GPX4, GPX8, GRAMD1A, GRB2, GREM1, GRINA, GRK2, GRK6, GRN, GSK3A, GSN, GSR, GSTK1, GSTO1, GSTP1, GTPBP1, GTPBP4, GUK1, GYG1, GYPC, GYS1, H1-10, H2AJ, H2AX, H2AZ2, H3-3B, H4C3, H6PD, HACD3, HADHA, HAPLN1, HBA1, HBA2, HBB, HBEGF, HBP1, HCFC1, HCFC1R1, HCK, HCLS1, HCST, HDGF, HDLBP, HECA, HECTD2, HERPUD1, HERPUD2, HEXA, HEXIM1, HINT1, HIPK1, HIVEP2, HLA-A, HLA-B, HLA-DPA1, HLA-DQB1, HLA-DRA, HLA-DRB1, HLA-E, HLA-F, HM13, HMG20B, HMGA1, HMGB2, HMGCR, HMGCS1, HMGN1, HMGN2, HMOX1, HNRNPD, HNRNPF, HNRNPH3, HNRNPLL, HNRNPUL1, HP, HP1BP3, HRH1, HS3ST1, HSD17B11, HSP90B1, HSPA1A, HSPA1B, HSPA2, HSPA8, HSPA9, HSPB1, HSPB8, HSPD1, HSPE1, HSPH1, HTRA3, HYCC1, HYCC2, ICAM1, ICAM3, ID3, ID4, IDH3G, IDI1, IER2, IFITM2, IFITM3, IFT57, IGF2, IGFBP3, IGFBP6, IGFBP7, IKZF1, IL11, IL17RA, IL1B, IL2RG, IL32, IL6ST, ILF3, IMPA2, INHBA, INPP5D, INSIG1, INSIG2, IPO7, IQGAP2, IRAK3, IRF1, IRF3, ISG20L2, ISM1, ISY1, ITGA10, ITGA4, ITGAM, ITGAV, ITGB1BP1, ITGB2, ITGB5, ITIH6, ITM2A, ITM2B, ITM2C, ITPRIPL2, ITSN2, JAG1, JAK1, JMJD1C, JMJD6, JMY, JOSD1, JPT1, JUN, JUNB, JUND, KBTBD7, KCNAB2, KCNE3, KCNK1, KCNMA1, KCTD12, KCTD9, KDELR1, KDELR2, KDM1B, KDM3A, KDM5A, KDM6B, KDSR, KHDRBS1, KHSRP, KIAA0040, KIAA0319L, KIF21A, KLF10, KLF13, KLF16, KLF2, KLF3, KLF4, KLHL21, KLHL24, KMT2C, KTN1, LAIR1, LAMB2, LAMP2, LAMTOR1, LAMTOR4, LAPTM4A, LAPTM5, LARP1, LARP4B, LARP6, LASP1, LAT2, LATS2, LBR, LCN2, LCOR, LCP1, LCP2, LDHA, LDLR, LEPROT, LGALS1, LGALS3, LGALSL, LGMN, LGR4, LIF, LILRB2, LIN7A, LMAN1, LMAN2, LMBRD1, LMCD1, LMNA, LMNB1, LMO4, LNPEP, LOX, LOXL2, LPCAT1, LPCAT2, LPGAT1, LRG1, LRP1, LRPAP1, LRRC75A, LRRC8C, LSM5, LSM8, LSP1, LST1, LTA4H, LTAP1, LTBP1, LTBP2, LTBP3, LTF, LUM, LY6E, LYN, LYST, LYZ, MACF1, MACROH2A1, MAD2L2, MAF1, MAFF, MAFG, MAGED1, MAGEH1, MAN1A2, MAP1LC3B2, MAP2K2, MAP2K3, MAP3K8, MAPK1, MAPK3, MAPKAP1, MAPKAPK2, MAPKAPK3, MARF1, MARK2, MAVS, MAX, MAZ, MBD6, MBOAT2, MBOAT7, MCEMP1, MCL1, MCM7, MCRIP1, MCU, MDFI, MEDAG, MEF2A, MEGF9, METAP2, METRNL, METTL26, METTL9, MFGE8, MGAT1, MGAT4A, MGP, MICOS13, MINPP1, MIS18BP1, MKI67, MKNK2, MLF1, MMADHC, MMP14, MMP2, MMP24OS, MMP3, MMP8, MMP9, MNDA, MOB1A, MOB3A, MORF4L1, MORF4L2, MPHOSPH10, MPO, MPST, MRFAP1, MRPL20, MRPL28, MRPL3, MRPL32, MRPL33, MRPL37, MRPL41, MRPL54, MRPL57, MRPS34, MRPS6, MS4A3, MS4A6A, MSANTD3, MSL1, MSMO1, MSRA, MSRB1, MT1A, MT1E, MT1F, MT1G, MT1M, MT1X, MT2A, MTA1, MTF2, MTHFD1L, MTHFD2, MTMR2, MTMR3, MTPN, MXD1, MXRA5, MXRA7, MXRA8, MYADM, MYB, MYC, MYCBP2, MYDGF, MYH9, MYL12A, MYL12B, MYL6, MYL9, MYO10, MYO1F, MYO5A, MYO9B, MZT2A, MZT2B, NAA38, NACA2, NADSYN1, NAP1L1, NAPA, NARF, NBL1, NCAPD2, NCBP3, NCF2, NCF4, NCKAP1, NCKAP1L, NCOA2, NCOR1, NCOR2, NDFIP2, NDN, NDRG1, NDUFA1, NDUFA3, NDUFAB1, NDUFAF3, NDUFB10, NDUFB11, NDUFB3, NDUFB7, NDUFC1, NDUFS4, NDUFS5, NDUFS6, NDUFS8, NDUFV1, NEBL, NEDD9, NFAM1, NFATC1, NFATC2, NFIL3, NFKBID, NFKBIZ, NGF, NHERF1, NHSL2, NIFK, NIN, NINJ1, NKG7, NKTR, NKX3-1, NLRP1, NME1, NNMT, NOP53, NOTCH2, NOVA1, NPM1, NPTN, NQO2, NRBP1, NRIP1, NRM, NRN1, NRP2, NSA2, NSD3, NSMCE1, NSRP1, NSUN5, NT5DC2, NT5E, NTRK2, NUBP2, NUCB1, NUCKS1, NUDC, NUDT4, NUFIP2, NUP214, NUP50, NUPR1, NUSAP1, NXF1, NXPH4, OAT, OAZ1, ODC1, OGDH, OGN, OGT, OLFM4, OLFML2B, OLR1, OMD, ORAI1, ORAI2, OSMR, OSTC, OTUD5, OTULINL, P2RY13, P3H2, P4HA1, P4HB, PABPC1, PABPC4, PACS1, PADI2, PADI4, PAF1, PAG1, PAK1, PAK2, PALLD, PALMD, PAM, PAPPA, PAPSS2, PARP8, PARVG, PAX1, PAXBP1, PBX2, PCF11, PCNX1, PCOLCE, PCOLCE2, PDAP1, PDE4B, PDE4DIP, PDGFA, PDGFC, PDIA3, PDIA4, PDK4, PDLIM5, PDLIM7, PDPN, PDXK, PDZD8, PEA15, PEBP1, PEG3, PELI1, PELI2, PELO, PER1, PER2, PERP, PFN1, PGAM1, PGD, PGK1, PGLS, PGLYRP1, PGM3, PGRMC1, PHACTR2, PHC2, PHC3, PHF12, PHF3, PHIP, PHLDA1, PHPT1, PIAS1, PID1, PIGP, PIK3AP1, PIK3CD, PIK3R1, PIM1, PIM3, PIP4K2A, PIP4P1, PITPNB, PITPNM1, PKM, PKN1, PKP4, PLA2G2A, PLA2G4A, PLAC8, PLAC9, PLAGL1, PLAGL2, PLBD1, PLD3, PLEC, PLEK, PLEKHA2, PLEKHB2, PLEKHM1, PLEKHM2, PLIN2, PLIN3, PLK2, PLOD2, PLPP5, PLS3, PLSCR1, PLSCR4, PLTP, PLXDC2, PLXNC1, PMEPA1, PML, PMP22, PNMA1, PNO1, PNP, PNPLA2, PNRC1, PNRC2, POGLUT3, POLD2, POLR2E, POLR2J, POLR2K, POLR2L, POMP, PPA1, PPDPF, PPIC, PPP1CA, PPP1R10, PPP1R12A, PPP1R14B, PPP1R14C, PPP1R15A, PPP1R18, PPP1R3C, PPP2CB, PPP2R1A, PPP2R2A, PPP2R5A, PPP3CA, PPP4C, PPP4R2, PPP4R3A, PPT2, PQBP1, PRAM1, PRDM2, PRDX1, PRDX2, PRDX3, PRDX4, PRDX5, PRELP, PREX1, PRG4, PRKAA1, PRKACA, PRKCB, PRKCD, PRKCSH, PRMT1, PRMT2, PRNP, PROCR, PRPF8, PRR13, PRRC1, PRRC2A, PRRX1, PRSS23, PRTN3, PSAP, PSAT1, PSD3, PSEN1, PSMA3, PSMA7, PSMB5, PSMB7, PSMB8, PSMD11, PSMD8, PSME1, PSTPIP2, PTBP1, PTBP3, PTGER2, PTGES, PTGS2, PTK2B, PTMA, PTMS, PTPN12, PTPN14, PTPN18, PTPN22, PTPN6, PTPN7, PTPRC, PTPRE, PTPRJ, PTS, PUF60, PWP1, PXN, PXYLP1, PYGL, R3HDM4, RAB11B, RAB11FIP1, RAB1A, RAB1B, RAB27A, RAB31, RAB32, RAB3D, RAB5C, RAB8B, RABAC1, RABGGTB, RABL6, RAC2, RACK1, RALB, RALBP1, RALGAPA2, RALY, RAN, RANBP2, RAPGEF1, RAPGEF2, RARA, RARG, RARS1, RASA2, RASGRP2, RASSF2, RASSF5, RASSF8, RBL2, RBM33, RBM42, RBMS1, RBP4, RBPJ, RCAN1, RCHY1, RCN1, RCN2, RCN3, RCOR1, RCSD1, RDH11, RDX, REEP5, REL, RETN, RETREG1, REV3L, REX1BD, REXO2, RFLNB, RFNG, RGCC, RGL4, RGS19, RGS2, RHEB, RHOA, RHOBTB3, RHOC, RHOG, RHOQ, RILPL2, RIOK3, RIPK2, RNASE1, RNASE2, RNASE3, RNASEH2C, RNASET2, RND3, RNF114, RNF138, RNF19B, RNF213, RNF24, RNF40, RNF44, RNH1, RNPEP, ROCK1, ROMO1, RPF2, RPL10, RPL13, RPL13A, RPL14, RPL18, RPL18A, RPL19, RPL26, RPL28, RPL29, RPL3, RPL30, RPL31, RPL35, RPL36, RPL36AL, RPL38, RPL39, RPL4, RPL7L1, RPL8, RPLP0, RPLP1, RPLP2, RPN2, RPS11, RPS14, RPS15, RPS16, RPS17, RPS18, RPS19, RPS19BP1, RPS2, RPS20, RPS25, RPS27L, RPS28, RPS29, RPS3, RPS3A, RPS4X, RPS4Y1, RPS5, RPS9, RPSA, RRAGA, RRBP1, RRP15, RSL24D1, RSRP1, RTF2, RTN3, RTN4, RUBCNL, RUNX3, RWDD1, RYBP, S100A1, S100A10, S100A11, S100A12, S100A16, S100A2, S100A6, S100A8, S100A9, S100B, S100P, SAMD4A, SAMHD1, SAMSN1, SATB1, SAV1, SBDS, SCAF11, SCAMP2, SCAMP3, SCD, SCIN, SCRG1, SDC2, SDC4, SDCBP, SDF4, SEC11A, SEC16A, SEC23A, SEC24D, SEC31A, SEC61B, SEC61G, SELENOM, SELENOS, SELL, SEM1, SEMA3A, SEMA4A, SERBP1, SERF2, SERPINA5, SERPINB1, SERPINB10, SERPINB6, SERPINE1, SERPINE2, SERPING1, SERPINI1, SERTAD1, SERTAD2, SERTAD3, SET, SETD1B, SETD2, SF3B1, SF3B2, SF3B5, SFSWAP, SGCB, SGK1, SGMS2, SH3BGRL, SH3BGRL3, SH3GL1, SH3KBP1, SHC1, SHC4, SHISA5, SHKBP1, SIRPB1, SIRT2, SIVA1, SKAP2, SLA, SLC14A1, SLC16A1, SLC16A3, SLC19A2, SLC1A4, SLC1A5, SLC20A1, SLC22A15, SLC25A1, SLC25A28, SLC25A33, SLC25A4, SLC25A6, SLC26A2, SLC29A1, SLC2A1, SLC2A3, SLC2A5, SLC30A1, SLC35F2, SLC35H1, SLC36A4, SLC39A1, SLC39A14, SLC39A6, SLC39A7, SLC40A1, SLC44A2, SLC4A2, SLC75A1, SLC7A1, SLC7A11, SLC7A2, SLC7A5, SLC9D1, SLIRP, SMAD7, SMAP2, SMARCA1, SMARCA2, SMARCD2, SMCHD1, SMG1, SMOC1, SMOX, SNAI2, SNAPC1, SNORC, SNRK, SNRNP200, SNRNP70, SNRPA, SNRPB, SNRPB2, SNRPD1, SNRPD2, SNRPF, SNRPG, SNU13, SNX10, SNX17, SNX9, SOCS2, SOCS3, SOCS6, SOD1, SOD3, SORBS3, SORL1, SORT1, SOS2, SOWAHC, SOX5, SOX6, SOX9, SP100, SP3, SPAG9, SPARC, SPCS1, SPCS2, SPI1, SPN, SPON2, SPPL2A, SPRY2, SPTLC3, SPTSSA, SQLE, SQSTM1, SRF, SRGN, SRM, SRP19, SRPRB, SRPX2, SRRM1, SRSF1, SSB, SSBP1, SSC5D, SSH2, SSPN, SSR4, SSU72, STAG2, STARD3, STARD4, STAT3, STAT5A, STAT6, STEAP1, STIM1, STING1, STK17B, STK38, STK38L, STK4, STMN1, STOM, STX3, STXBP5, SUB1, SUCNR1, SUGP2, SUGT1, SUMF1, SUN1, SUN2, SUPT5H, SUPT6H, SUSD5, SVIP, SYBU, SYK, SYNE1, SYNE2, SYNGR2, SYNJ2, SYNM, SYNPO, SZRD1, TAF13, TAGAP, TAGLN2, TALDO1, TAOK1, TAOK3, TAPBP, TAPT1, TARS1, TBC1D1, TBC1D2B, TBCB, TCEAL2, TCEAL4, TCEAL9, TCF25, TCF4, TCF7L2, TCIRG1, TCN1, TEAD1, TES, TET2, TET3, TGFBR1, TGFBR2, TGIF1, TGM2, THBD, THBS1, THEMIS2, THRB, THY1, TIAM2, TIMM17A, TIMP1, TIMP2, TIMP3, TIPE3, TKT, TLE3, TLE5, TLN1, TM4SF1, TMBIM1, TMC8, TMED10, TMED2, TMED7, TMED9, TMEM100, TMEM123, TMEM147, TMEM14A, TMEM167A, TMEM170B, TMEM219, TMEM263, TMEM41B, TMEM43, TMEM45A, TMEM47, TMEM59, TMOD3, TMPO, TMSB10, TMSB4X, TMT1A, TNC, TNFAIP3, TNFAIP6, TNFAIP8, TNFRSF10B, TNFRSF11B, TNFRSF12A, TNFRSF1B, TNFSF11, TNIP1, TNPO3, TNS1, TOB1, TOMM20, TOMM7, TOP1, TOP2B, TOPBP1, TOR1AIP2, TPBG, TPM3, TPP1, TRABD, TRAPPC1, TRAPPC2L, TREM1, TRIB1, TRIM28, TRIM38, TRIP11, TRIP12, TRIR, TRPS1, TSC22D1, TSC22D3, TSC22D4, TSPAN14, TSPAN2, TSPAN3, TSPAN6, TSPO, TSPYL1, TSPYL2, TTN, TUBA1A, TUBA4A, TUBB, TUBB2A, TUBB4B, TUBB6, TUFM, TUSC3, TVP23B, TWSG1, TXN, TXN2, TXNDC15, TXNIP, TYK2, TYROBP, U2AF2, UACA, UAP1, UBA1, UBA52, UBALD2, UBB, UBC, UBE2D1, UBE2G2, UBE2I, UBE2L3, UBE2M, UBE2S, UBE3A, UBL3, UBL5, UBN1, UBR4, UBR5, UBTD2, UBTF, UBXN1, UBXN6, UCP2, UFM1, UGCG, UGDH, UGGT2, UGP2, ULBP1, ULBP2, ULK1, UQCRB, UQCRC1, UQCRQ, URM1, USF2, USP12, USP15, USP16, UTP23, UTP3, VAMP3, VAMP5, VAMP7, VAMP8, VASN, VASP, VAT1, VAV1, VDAC1, VDAC2, VEGFA, VIM, VKORC1, VPS13C, VPS25, VPS28, VSIR, VSTM1, WAC, WAS, WASF2, WBP2, WBP4, WDR26, WDR43, WDR45, WDR83OS, WEE1, WIF1, WIPF1, WWP2, WWTR1, XBP1, XRCC6, XRN1, XYLT1, YIF1A, YIPF6, YPEL2, YPEL3, YPEL5, YWHAB, YWHAE, YWHAG, ZBTB1, ZBTB11, ZBTB2, ZBTB20, ZBTB7A, ZBTB7B, ZC3H12A, ZC3H15, ZC3HAV1, ZDHHC3, ZDHHC9, ZFP36, ZFP36L2, ZKSCAN1, ZNF106, ZNF207, ZNF275, ZNF331, ZNF33A, ZNF385D, ZNF503, ZNF787, ZNF90, ZNHIT1, ZRANB2, ZSWIM6, ZYX

Column: IANN_A_2443568_SM6311.xlsx-Table_S7-Table_S7_DEGs_on_comparison_all_of_the_8_subclusters; IANN_A_2443568_SM6311.xlsx-Table_S7-Unnamed_7
Genes (633): ABHD2, ABI3BP, ABL2, ACAN, ACAP2, ACKR3, ACTN1, ADAMTS2, ADM, AEBP1, AFF4, AGT, AHNAK, AKAP13, AKAP9, ANGPTL2, ANK3, ANKH, ANKRD12, ANKRD28, ANP32B, ANXA1, AOC2, APLP2, APP, ARHGAP5, ARID5B, ASPN, ATF3, ATP1B1, ATP2A2, ATP2B4, ATP5F1E, ATP5MC2, ATP5MC3, ATP5MG, ATP5MJ, ATP5MK, ATP5PF, ATP6V0E1, ATRAID, AUTS2, AXL, B2M, BAG3, BCAT1, BEX3, BGN, BHLHE40, BNIP3, BRD2, BTF3, BTG2, C11orf96, C1S, CALD1, CALM2, CALU, CANX, CAPZB, CAV1, CCDC80, CCDC85B, CCDC88A, CCN6, CCND2, CCNI, CCNL1, CCPG1, CD109, CD44, CD55, CD59, CD63, CD9, CDC42EP3, CDH19, CDK2AP1, CDK6, CDKN1A, CDO1, CDON, CEBPB, CEBPG, CHAD, CHCHD2, CHD1, CHI3L1, CHI3L2, CILP, CITED2, CLCF1, CLEC3A, CLIP1, CLTC, CLU, CNBP, CNMD, COL11A1, COL11A2, COL12A1, COL15A1, COL1A1, COL1A2, COL2A1, COL3A1, COL5A1, COL5A2, COL6A1, COL6A2, COL6A3, COL9A2, COMMD6, COMP, COX6C, COX7A2, COX7C, COXFA4, CP, CPEB4, CRLF1, CRTAC1, CRYAB, CSDE1, CSRNP1, CST3, CTDSP2, CYCS, DAB2, DAD1, DBI, DCN, DDR2, DDX17, DDX3X, DIXDC1, DKK3, DLC1, DNAJB9, DNAJC3, DNER, DPT, DPYSL2, DPYSL3, DSG2, DSP, DST, DSTN, DUSP1, DUSP14, DUSP5, DYNLL1, DYNLL2, ECM1, ECRG4, EDIL3, EEF1A1, EEF1B2, EGR1, EGR3, EIF1, EIF3A, EIF3E, EIF3H, EIF5, ELK3, ELL2, EMP1, ENO2, EPRS1, ETS1, EZR, F13A1, FAM120A, FAM180A, FAM43A, FAP, FAU, FBN1, FDFT1, FERMT2, FGF2, FGFBP2, FHL2, FMOD, FN1, FNDC3B, FNIP2, FOS, FOSB, FOSL2, FOXC2, FOXO1, FOXO3, FRZB, FSTL1, FTL, FZD8, GABARAPL1, GABARAPL2, GADD45A, GADD45B, GALNT1, GALNT15, GAPDH, GAS1, GAS7, GBE1, GCLM, GDF15, GEM, GFPT1, GFPT2, GLG1, GLUL, GNB1, GOLGA2, GOLGA3, GOLGA4, GOLGB1, GOT1, GPC6, GPRC5A, GPX3, GSN, H2AZ1, HAPLN1, HBEGF, HDLBP, HEXIM1, HINT1, HIVEP2, HLA-A, HMGCR, HMGCS1, HMOX1, HNRNPA2B1, HNRNPH1, HNRNPU, HSP90AA1, HSP90B1, HSPA13, HSPA1A, HSPA1B, HSPA2, HSPA5, HSPA9, HSPB6, HSPB8, HSPD1, HSPH1, HTRA1, IARS1, ID4, IDI1, IER2, IER3, IER5, IFITM2, IFITM3, IGF2, IGFBP4, IGFBP7, IL1R1, INHBA, INSIG1, INTS6, IQGAP1, IRF2BP2, IRS2, ISLR, ITGA5, ITGAV, ITGB1, ITGB1BP1, ITGB5, ITM2A, ITM2B, ITM2C, ITPRIPL2, JTB, JUN, JUNB, JUND, KIAA0040, KIF5B, KLF10, KLF2, KLF4, KLF9, KLHL21, KRT10, KTN1, LDHA, LDLR, LGALS3, LMAN1, LOX, LOXL2, LRIF1, LRP1, LRRC75A, LRRFIP1, LTBP1, LTBP2, LUM, MAFF, MAN1A2, MAP3K8, MAP4, MCFD2, MCL1, MED13L, MELTF, MGP, MIDN, MKNK2, MMP3, MRPL33, MSMO1, MSN, MT1E, MT1G, MT1X, MT2A, MXRA5, MYADM, MYH9, MYLIP, MYLK, NACA, NASP, NBEAL1, NDRG1, NDUFA1, NDUFAB1, NDUFC1, NDUFS5, NFATC1, NFATC2, NFE2L1, NFIC, NFIX, NFKBIA, NFKBIZ, NIBAN1, NNMT, NOTCH2, NPC2, NPM1, NR3C1, NR4A2, NR4A3, NRIP1, NRP2, NT5E, NUCLEOLIN, NUFIP2, ODC1, OMD, OS9, OST4, OSTC, P4HA2, PABPC1, PALLD, PAPOLA, PAPSS2, PARK7, PCF11, PCM1, PCOLCE2, PDCD4, PDLIM5, PELI1, PFDN5, PIM1, PKD2, PLOD1, PLS3, PLXDC2, PNRC1, POMP, PPIC, PPP1R15A, PPP3CA, PRDX3, PRDX4, PRELP, PREPL, PRG4, PRRC2C, PRSS23, PSAP, PSD3, PSIP1, PTEN, PTGS2, PXDN, PXYLP1, QSOX1, RACK1, RAPGEF2, RB1CC1, RBBP6, RBM25, RBMS1, RBP4, RCAN1, RCN2, RETREG1, RGCC, RHOB, RHOBTB3, RND3, RNF187, ROCK2, RORA, RPL10, RPL10A, RPL11, RPL12, RPL13, RPL14, RPL15, RPL19, RPL23, RPL23A, RPL24, RPL26, RPL27, RPL27A, RPL29, RPL30, RPL31, RPL32, RPL34, RPL35A, RPL36, RPL36AL, RPL37, RPL37A, RPL38, RPL39, RPL4, RPL5, RPL6, RPL7A, RPL8, RPL9, RPLP0, RPLP1, RPLP2, RPS11, RPS12, RPS13, RPS14, RPS15A, RPS16, RPS17, RPS18, RPS19, RPS2, RPS20, RPS21, RPS23, RPS24, RPS25, RPS27A, RPS28, RPS29, RPS3, RPS3A, RPS4X, RPS5, RPS6, RPS7, RPS8, RRBP1, RRM2B, RSL24D1, RSRP1, RTN3, RYBP, S100A1, S100A13, S100A4, S100A6, S100B, SC5D, SCARA3, SCD, SCRG1, SDC2, SEC11A, SEC61B, SEC61G, SECISBP2L, SEL1L, SELENOF, SEMA3A, SERF2, SERPINA5, SERPINE1, SERPINE2, SERPING1, SERTAD1, SERTAD2, SESN2, SF1, SFPQ, SKI, SKIL, SKP1, SLC14A1, SLC1A5, SLC25A37, SLC2A1, SLC38A1, SLC38A2, SLC39A14, SLC3A2, SLC7A2, SLC7A5, SLC9D1, SLIRP, SLK, SLPI, SLTM, SMAD7, SMIM14, SMOC1, SNRPG, SNX3, SOCS3, SOD1, SOD2, SOD3, SON, SOX5, SOX9, SPAG9, SPARC, SPCS1, SPEN, SPINT2, SPRY2, SPTBN1, SPTY2D1, SQLE, SRF, SRP14, SRPX2, SRRM2, SRSF3, SSBP1, STK38L, STMP1, SUB1, SUSD5, SYNCRIP, SYNPO, TACC1, TCEA1, TCF4, TCF7L2, TENT5A, TGFBI, TGFBR1, TGM2, THBS1, TIAM2, TIMP2, TIMP3, TIPARP, TLN1, TMBIM6, TMED3, TMEM167A, TMEM258, TMEM43, TMEM47, TMSB4X, TMX4, TNC, TNFAIP6, TNFRSF10B, TNFRSF10D, TNFRSF11B, TNS1, TNS3, TOB1, TOMM7, TPM1, TPR, TPT1, TREM1, TRIB1, TRIB3, TSPAN2, TSPAN6, TTC3, TUBB, TXN, TXNIP, UBA52, UBB, UBC, UGP2, UQCRB, UQCRH, UQCRHL, UQCRQ, VCAN, VEGFA, VIM, VKORC1, WASF2, WEE1, WNK1, WSB1, WTAP, WWP2, XBP1, XPOT, XYLT1, YWHAG, ZBTB20, ZBTB21, ZFP36, ZFP36L1, ZFP36L2, ZNF90
